Paper: PMC8907256 (part 2 of 2)
Source: Rummagene, which extracts columns of genes from supplementary tables. Genes are given as human symbols even where the study used another organism, and not in the table's order.

Column: 41598_2022_7929_MOESM2_ESM.xlsx-List_of_proteins_in_oviduct_EVs-Unnamed_2
Caption: 1. A total of 3760 proteins were identified in the bovine OF (Supplementary Data **S1**)  Supplementary Data S1
Genes (950): A1BG, A2M, A2ML1, AASS, ABCD3, ABCE1, ACACB, ACAD8, ACADM, ACADS, ACADSB, ACADVL, ACAT1, ACE, ACLY, ACO1, ACO2, ACSF2, ACTA1, ACTA2, ACTB, ACTBL2, ACTC1, ACTG1, ACTG2, ACTN1, ACTN2, ACTN4, ACTR10, ACTR1A, ACTR1B, ACTR2, ACTR3, ACTR3B, ADCY9, ADD1, ADD2, ADD3, ADGB, ADIPOQ, ADNP2, AFAP1L2, AFM, AFMID, AFP, AGO2, AGO4, AGR2, AGRN, AHCY, AHCYL1, AHCYL2, AHNAK, AHSG, AIFM1, AIG1, AIMP2, AK1, AK8, AK9, AKR1A1, ALB, ALCAM, ALDH16A1, ALDH18A1, ALDH1A1, ALDH1A2, ALDH1A3, ALDH1B1, ALDH1L1, ALDH1L2, ALDH2, ALDH3A2, ALDH3B1, ALDH4A1, ALDH5A1, ALDH6A1, ALDH7A1, ALDH9A1, ALDOA, ALDOB, ALDOC, ALPL, ALS2, ALYREF, AMOTL1, AMOTL2, AMY2B, ANO7, ANXA1, ANXA11, ANXA2, ANXA3, ANXA4, ANXA5, ANXA6, ANXA7, AP1B1, AP1G1, AP1M2, AP2A1, AP2A2, AP2B1, AP2M1, AP2S1, AP3S1, APEX1, APLF, APOA1, APOB, APOE, APOH, APOO, APPL1, AQP5, ARAP2, ARCN1, ARF1, ARF3, ARF4, ARF5, ARF6, ARFGEF1, ARHGDIA, ARHGEF15, ARL6IP5, ARPC1A, ARPC1B, ARPC2, ARPC4, ARPC5L, ARRB1, ASAH1, ASPM, ATG7, ATL3, ATP12A, ATP1A1, ATP1A2, ATP1A3, ATP1A4, ATP1B1, ATP2A1, ATP2A3, ATP2B1, ATP2B2, ATP2B3, ATP2B4, ATP4A, ATP5F1A, ATP5F1B, ATP5F1C, ATP5F1D, ATP5IF1, ATP5MC1, ATP5MC2, ATP5MC3, ATP5PB, ATP5PO, ATP6V1A, ATP6V1B1, ATP6V1B2, ATP6V1C1, ATP6V1D, ATP6V1H, AUH, AURKB, BASP1, BCAP29, BCAP31, BCLAF1, BHMT, BLMH, BMP2K, BNC1, BNC2, BPHL, BPNT1, BTBD16, BUB3, C1QC, C5, CA2, CAD, CADM1, CALD1, CALR, CALU, CAMK2A, CAMK2D, CAMK2G, CAND1, CAND2, CANX, CAP1, CAP2, CAPG, CAPN1, CAPN2, CAPN5, CAPNS1, CAPNS2, CAPRIN1, CAPS, CAPSL, CAPZA1, CAPZB, CARMIL1, CARS1, CASK, CASP10, CAST, CAT, CAV1, CAV3, CBR4, CCAR1, CCAR2, CCDC13, CCDC170, CCDC181, CCDC22, CCDC39, CCDC40, CCDC6, CCDC88C, CCDC91, CCDC93, CCT2, CCT3, CCT4, CCT5, CCT6A, CCT6B, CCT7, CCT8, CD109, CD177, CD2AP, CD55, CD59, CD5L, CD63, CD9, CDC42, CDH1, CDK5RAP3, CEACAM1, CECR2, CEP128, CEP131, CEP135, CEP55, CEP57L1, CFAP210, CFAP263, CFAP45, CFAP52, CFAP53, CFAP58, CFAP70, CFL1, CFL2, CGN, CHCHD3, CHCHD6, CHD3, CHD4, CHD5, CHID1, CHTOP, CIAO1, CIB1, CIBAR2, CIMAP1B, CISD1, CKAP4, CKB, CKM, CKMT1B, CKMT2, CLEC16A, CLIC1, CLIC2, CLIC4, CLIC5, CLINT1, CLIP4, CLTC, CLTCL1, CLU, CMBL, CNN1, CNN3, CNP, CNPY2, CNPY3, COL14A1, COL18A1, COL1A1, COL4A2, COL4A4, COMMD2, COMMD4, COPA, COPB1, COPB2, COPE, COPG1, COPG2, COPS2, COPS3, COPS4, COPS7A, COPZ1, CORO1B, CORO1C, COTL1, CPD, CPNE3, CPPED1, CPSF7, CPT1A, CRELD2, CRIP2, CRMP1, CROCC, CRYAB, CRYZ, CS, CSE1L, CSNK2A1, CSNK2B, CSTF2, CSTF2T, CTBP1, CTBP2, CTNNA1, CTNNA2, CTNNB1, CTNND1, CTSB, CTSD, CUL1, CWC25, CYFIP1, DARS1, DBT, DCAKD, DCN, DCTN1, DCTN2, DCTN4, DCXR, DDB1, DDOST, DDX1, DDX17, DDX39B, DDX3X, DDX5, DDX6, DES, DGKA, DGKE, DHRS7, DHX15, DHX9, DIAPH1, DKC1, DLD, DLG1, DLST, DNAH1, DNAH12, DNAH17, DNAH2, DNAH3, DNAH5, DNAH6, DNAH9, DNAI1, DNAI2, DNAJA1, DNAJA2, DNAJA4, DNAJB1, DNAJB11, DNAJB13, DNAJB6, DNAJC3, DNM1, DNM2, DNM3, DNPEP, DPCD, DPP7, DPYSL2, DPYSL3, DRC4, DSC2, DSEL, DSG1, DSG2, DSP, DSTN, DYNC1H1, DYNC1I2, DYNC2H1, DYNLL1, DYNLRB1, DYNLRB2, EBNA1BP2, ECH1, ECHS1, ECI1, EEA1, EEF1A2, EEF1B2, EEF1D, EEF1G, EEF2, EFHC1, EFHC2, EFHD2, EFTUD2, EHD1, EHD2, EHD3, EIF2B5, EIF2S1, EIF2S3, EIF3D, EIF3E, EIF3H, EIF3I, EIF3L, EIF4A1, EIF4A2, EIF4A3, EIF5A, EIF5A2, ELAVL1, EMD, EMP1, ENDOD1, ENKUR, ENO1, ENO3, ENPP3, EPB41, EPCAM, EPHX1, EPHX2, EPRS1, EPS8L1, ERAP1, ERGIC1, ERICH3, ERLIN1, ERLIN2, ERO1A, ERP29, ERP44, ESCO2, ESD, ESYT1, ESYT2, ETFA, ETFB, ETHE1, EWSR1, EZR, F13A1, F13B, F2, FABP3, FABP5, FAM181A, FARP1, FARSA, FARSB, FASN, FBL, FBLN1, FCSK, FECH, FERMT2, FGA, FGB, FGG, FH, FHL1, FKBP11, FKBP4, FLII, FLNA, FLNB, FLRT3, FMO1, FMO2, FMO5, FN1, FN3KRP, FUBP1, FUS, FYN, G6PD, GALK1, GALM, GAN, GANAB, GAPDH, GAPDHS, GART, GAS2L2, GBE1, GC, GCDH, GDI1, GDI2, GET3, GFAP, GFPT1, GGT1, GIPC1, GLG1, GLIPR2, GLO1, GLOD4, GLUD1, GLUL, GLYCTK, GMPPA, GMPPB, GNA11, GNA12, GNA13, GNA14, GNAI1, GNAI2, GNAL, GNAQ, GNAS, GNAT1, GNAT2, GNAT3, GNAZ, GNB1, GNB2, GNB4, GNE, GNG12, GOLGB1, GOSR2, GOT2, GPD1L, GPI, GPM6A, GPT2, GRHPR, GRID1, GSN, GSR, GSS, GSTK1, GSTP1, GTF2I, GUSB, H3-3A, H6PD, HACD3, HACL2, HADH, HADHA, HADHB, HAGH, HARS1, HBE1, HBQ1, HDAC1, HDAC2, HDDC3, HDGF, HEBP1, HELZ2, HEXA, HEXB, HIBCH, HK1, HK2, HKDC1, HM13, HMGB1, HMGB2, HMGCL, HMGN1, HMOX2, HNRNPA0, HNRNPA1, HNRNPA2B1, HNRNPA3, HNRNPAB, HNRNPC, HNRNPD, HNRNPF, HNRNPH1, HNRNPH2, HNRNPH3, HNRNPK, HNRNPL, HNRNPM, HNRNPR, HNRNPU, HNRNPUL1, HNRNPUL2, HOOK3, HP1BP3, HPX, HRAS, HSD11B1, HSD17B10, HSD17B12, HSD17B4, HSD17B8, HSDL2, HSP90AA1, HSP90AB1, HSP90B1, HSPA2, HSPA4, HSPA4L, HSPA5, HSPA8, HSPA9, HSPB1, HSPD1, HSPG2, HSPH1, HYOU1, IARS1, IDH2, IDH3A, IFT140, IFT172, IFT22, IFT38, IFT52, IFT57, IFT74, IFT80, IFT81, IFT88, ILF3, ILK, IMMT, IMPA1, IMPDH2, INO80, INPP5J, INPP5K, INSM1, IQCE, IQGAP2, ITGA3, ITGA6, ITGB1, ITGB3, ITGB4, ITIH1, ITIH2, ITIH4, IVD, JAKMIP1, JCHAIN, JUP, KANK2, KARS1, KATNA1, KCNG3, KCTD12, KCTD18, KCTD8, KHDRBS1, KHDRBS2, KHDRBS3, KHSRP, KIAA1217, KIF21B, KIF3A, KIF3B, KIF5A, KIF5B, KIF5C, KIFAP3, KNTC1, KPNA3, KPNA4, KPNB1, KRT1, KRT13, KRT14, KRT16, KRT18, KRT19, KRT2, KRT20, KRT23, KRT24, KRT27, KRT3, KRT32, KRT33A, KRT33B, KRT35, KRT36, KRT39, KRT4, KRT40, KRT5, KRT6A, KRT7, KRT72, KRT73, KRT76, KRT77, KRT78, KRT79, KRT8, KRT80, KRT84, KRT9, KTN1, LACTB, LAMA2, LAMA5, LAMB1, LAMB2, LAMC1, LANCL1, LAP3, LARS1, LCK, LDHA, LDHB, LGALS3, LIMA1, LIMS1, LIN7A, LIN7C, LIPH, LIPI, LMAN1, LMAN2, LMNA, LMNB1, LMNB2, LONP1, LONRF3, LPAR3, LRBA, LRGUK, LRIF1, LRIG1, LRPAP1, LRRC23, LRRC34, LRRC40, LRRC45, LRRFIP1, LSM8, LTA4H, LTF, LYRM1, M6PR, MAFK, MAGOHB, MAGT1, MAK, MAN2B1, MANF, MAOA, MAOB, MAP3K3, MAP7D3, MAP9, MAPK15, MAPK9, MAT2A, MATR3, MCCC1, MCCC2, ME2, ME3, MECP2, MECR, MED14, MELTF, MESD, MFGE8, MGST2, MLEC, MLF1, MLF2, MLIP, MORC1, MOSPD1, MPC2, MPDU1, MPP2, MRTO4, MSN, MTARC1, MTARC2, MTCH1, MTDH, MTHFD1, MTMR9, MTOR, MVP, MYBBP1A, MYDGF, MYEF2, MYH10, MYH11, MYH14, MYH9, MYL1, MYL3, MYL6, MYL6B, MYL9, MYLK, MYO1C, MYO1D, MYO6, MYO9A, MYOF, NAA10, NAGA, NAGLU, NAP1L1, NAP1L4, NAPA, NAPB, NARS1, NAXE, NCCRP1, NCKAP1, NCLN, NCS1, NDN, NDUFA12, NDUFA13, NDUFA9, NDUFB10, NDUFB11, NDUFB5, NDUFB6, NDUFS1, NDUFS2, NDUFS7, NDUFS8, NDUFV1, NEFH, NELFB, NFIA, NIBAN2, NID1, NID2, NIFK, NIPSNAP2, NLRC4, NME1, NME7, NME9, NMRK1, NNT, NOLC1, NONO, NOP56, NPEPL1, NPEPPS, NPM1, NPTN, NRAS, NSF, NSFL1C, NT5E, NUCB1, NUCB2, NUCKS1, NUCLEOLIN, NUDC, NUMA1, NUP210, NUP93, OAT, ODAD1, ODAD2, ODF2, OGDH, OPA1, OS9, OSMR, OVGP1, OXSR1, P4HA1, P4HB, PA2G4, PABPC1, PABPC1L, PABPC4, PACRG, PACSIN2, PAFAH1B1, PAICS, PARK7, PARP1, PARP6, PATE2, PCBP1, PCBP2, PCBP3, PCCA, PCED1A, PCED1B, PCM1, PDCD6, PDCD6IP, PDHA1, PDHB, PDIA3, PDIA4, PDIA5, PDIA6, PEBP1, PFKL, PFKM, PFN1, PFN2, PGAM1, PGAM2, PGAM5, PGD, PGK1, PGRMC2, POGLUT3, PRXL2A, SAXO6

Column: 41598_2022_7929_MOESM2_ESM.xlsx-List_of_proteins_in_oviduct_EVs-Unnamed_3
Caption: 1. A total of 3760 proteins were identified in the bovine OF (Supplementary Data **S1**)  Supplementary Data S1
Genes (1071): AAK1, AARSD1, ABCF1, ABI1, ABI2, ABR, ACO1, ACOT11, ACOT7, ACSL3, ACSL4, ACTB, ACTN4, ADAM10, ADAM9, ADD3, ADH5, ADRM1, ADSS2, AGO1, AGO2, AGR2, AHNAK, AIFM1, AIMP1, AIMP2, AK1, AK7, AK9, AKAP13, AKAP9, AKR1A1, AKTIP, ALDH1A2, ALDH3B1, ALDH9A1, ALDOA, ALDOC, ALG2, ALPL, ALS2, AMPD3, AMY2B, ANAPC1, ANAPC4, ANAPC5, ANGPTL2, ANKFY1, ANKHD1, ANKRD28, ANKRD42, ANKRD44, ANO6, ANXA1, ANXA11, ANXA2, ANXA4, ANXA5, ANXA6, ANXA7, AP1B1, AP1G2, AP1M1, AP1M2, AP1S1, AP2A1, AP2A2, AP2B1, AP2M1, AP2S1, AP3B1, AP3D1, APIP, APMAP, APOB, APPL2, ARAF, ARF5, ARFGEF1, ARFGEF2, ARFIP2, ARHGAP17, ARHGAP35, ARHGAP5, ARHGEF10L, ARHGEF11, ARHGEF12, ARHGEF26, ARHGEF5, ARHGEF7, ARIH2, ARL3, ARL6, ARL8B, ARMC3, ARMC8, ARMH3, ARPC1B, ASCC3, ASNS, ASPH, ATG2B, ATIC, ATL2, ATL3, ATP11B, ATP2A2, ATP2B1, ATP2B2, ATP5F1B, ATP6V0A1, ATP6V0D1, ATP6V1B1, ATP6V1D, ATP6V1H, ATP8B1, B9D1, BABAM2, BAG6, BAIAP2L1, BASP1, BAX, BBS1, BBS4, BBS5, BBS7, BBS9, BIRC6, BLMH, BLTP3B, BROX, BZW2, C2CD5, C3, C4B, CAB39, CACYBP, CAD, CADPS2, CALCOCO1, CALML5, CAND1, CAPG, CAPN2, CAPNS1, CAPSL, CAPZA2, CARMIL1, CASP14, CAV1, CAVIN1, CAVIN2, CC2D1B, CC2D2A, CCDC13, CCDC180, CCDC186, CCDC91, CCM2, CCNY, CCT3, CCT4, CCT5, CCT6A, CCT7, CCT8, CD109, CD2AP, CDC23, CDC37, CDC42BPA, CDC42BPB, CDC42BPG, CDC50A, CDC50B, CDH13, CDHR3, CELF1, CEMIP, CEP112, CFAP157, CFAP210, CFAP251, CFAP52, CFAP57, CFAP58, CFAP69, CFAP70, CFL1, CFTR, CHMP4B, CHMP5, CHMP6, CHORDC1, CKAP4, CKAP5, CKB, CLIC1, CLIC4, CLIC5, CLINT1, CLIP1, CLPTM1L, CLTC, CNOT1, CNOT2, CNOT3, CNOT6L, CNOT7, COG1, COG2, COG3, COG8, COL12A1, COL14A1, COL15A1, COL17A1, COL1A2, COMMD4, COMT, COPA, COPB1, COPE, COPG1, COPG2, COPS3, COPS4, COPS5, COPS7A, COTL1, CPT1C, CPXM2, CRB2, CRBN, CSDE1, CSK, CSNK1G3, CSNK2A2, CTDSP1, CTNND1, CUL2, CUL3, CUL4B, CUL5, CYB5R3, CYFIP1, CYP20A1, CYP51A1, CYRIB, CYTH2, DAPK2, DARS1, DCAF11, DCLK1, DCTN1, DCTN2, DDB1, DDX19A, DGKZ, DHRS11, DHX30, DHX9, DIAPH1, DIAPH2, DIP2B, DLEC1, DLG3, DLGAP4, DLST, DMBT1, DNAAF1, DNAAF10, DNAAF11, DNAH1, DNAH10, DNAH11, DNAH12, DNAH2, DNAH3, DNAH5, DNAH6, DNAH7, DNAH9, DNAI2, DNAI3, DNAI4, DNAJA1, DNAJA4, DNAJB11, DNAJB6, DNAJC10, DNAJC13, DNAJC2, DNAJC7, DNAL1, DOCK1, DOCK6, DOCK7, DOCK9, DOP1B, DPCD, DPM1, DPP8, DRC1, DRC5, DRG1, DRG2, DSC1, DSG1, DSP, DSTN, DYNC1H1, DYNC1LI2, DYNC2H1, ECPAS, EDC4, EEA1, EEF1A1, EEF1E1, EEF2, EEPD1, EFCAB7, EFR3A, EFR3B, EHD1, EHD2, EHD4, EIF2B2, EIF2B3, EIF2B5, EIF2S2, EIF3A, EIF3C, EIF3F, EIF3G, EIF3H, EIF3J, EIF3K, EIF3L, EIF4G1, EIF4G2, EIF4G3, EIF5, EIF5B, ELAPOR1, ELMO1, ELP3, EMC1, EMC3, EML3, EML4, ENAH, EPB41L2, EPB41L3, EPB41L4A, EPB41L4B, EPPK1, EPRS1, EPS15L1, EPS8, ERC1, ERGIC1, ERGIC3, ERICH3, ERLEC1, ERP44, ESYT1, EVPL, EXOC1, EXOC4, EXOC6, EXOC6B, FAF2, FAM107B, FAM120A, FAM3C, FARP1, FARSA, FARSB, FASN, FBXL18, FBXL20, FBXO3, FCSK, FER, FERMT1, FERMT2, FERRY3, FGR, FIBP, FKBP11, FKBP4, FLNA, FLNB, FLOT1, FMNL2, FN1, FNDC3A, FRY, FRYL, FSD1L, FTH1, GALNT12, GALNT2, GALNT3, GALNT4, GALNT7, GAPDH, GART, GBE1, GBF1, GCC2, GCN1, GDI1, GEMIN5, GIPC1, GIT1, GLG1, GLIPR2, GLT8D1, GLUD1, GMPPA, GMPPB, GMPR2, GNA13, GNAI1, GNAI2, GNAQ, GNAS, GNB4, GNE, GNG12, GNPDA1, GNPDA2, GNPNAT1, GOLGA3, GOLGA4, GOLGB1, GOLPH3, GOLPH3L, GPC4, GPCPD1, GPD1L, GPD2, GPRC5B, GRIPAP1, GRK3, GSN, GSPT1, GSS, GSTM4, GUCY1B1, GUK1, GULP1, GYS1, HACD3, HDHD2, HDLBP, HEATR5B, HECTD1, HECTD4, HERC1, HERC2, HIF1AN, HLA-B, HNRNPA2B1, HNRNPA3, HOOK1, HOOK2, HSP90AA1, HSPA14, HSPA4, HSPA4L, HSPA5, HSPA8, HSPD1, HSPG2, HSPH1, HTATIP2, HTT, HUWE1, HYCC1, HYDIN, IARS1, IFIT5, IFT46, IFT52, IFT56, IFT74, IFT80, IFT81, IGBP1, IGF2R, IKBKB, IKBKG, IL1RAP, IMPA1, IMPDH2, INPP5A, IPO11, IPO4, IPO5, IPO9, IQGAP1, IQGAP2, IQSEC2, ITGB1BP1, ITSN2, JAGN1, KARS1, KATNB1, KCTD21, KEAP1, KIDINS220, KIF13B, KIF15, KIF19, KIF21A, KIF27, KIF3A, KIF3B, KIF5B, KLC1, KNTC1, KPNB1, KPRP, KRIT1, KTN1, L3HYPDH, LAMB2, LAMB3, LAMC1, LANCL2, LARP1, LDHB, LGALS3, LHPP, LIN7C, LLGL2, LMAN1, LMAN2, LPP, LRATD1, LRATD2, LRBA, LRRC59, LRRC71, LRSAM1, LTA4H, LTN1, MACF1, MAGED2, MAGT1, MAN1A2, MAN2C1, MAP1B, MAP2K1, MAP2K2, MAP2K3, MAPK14, MAPK3, MAPK8IP3, MAPKAP1, MAPRE1, MARCKS, MATN1, MATN2, MCC, MDH1, MELTF, MEMO1, MIA3, MIB1, MIOS, MKLN1, MLEC, MMS19, MOB1A, MON2, MPDZ, MPG, MSN, MTHFD1, MTOR, MVB12A, MVB12B, MVP, MYCBP2, MYH10, MYH14, MYH9, MYL12A, MYLK, MYO18A, MYO1B, MYO1C, MYO1D, MYO5A, MYO5B, MYO5C, MYO6, MYO9B, MYOF, NAALADL2, NADSYN1, NANS, NAP1L1, NAPA, NBEA, NBEAL1, NCAPD2, NCAPG, NCEH1, NCKAP1, NDRG2, NDUFS1, NDUFV1, NECAP2, NEDD4L, NEK10, NEK9, NF1, NFKB1, NFKB2, NGLY1, NLN, NMT1, NNT, NOMO1, NPC1L1, NPEPPS, NRBP1, NUCLEOLIN, NUDCD1, NUMB, NUP93, ODAD2, ODAD4, OGDH, OGT, OLFM3, OSBP, OSBPL3, OSBPL9, OTUB1, P4HA1, P4HB, PA2G4, PABPC4, PACSIN2, PACSIN3, PAK4, PALS1, PARD6B, PARK7, PARVA, PATJ, PCBP1, PCCB, PCM1, PCSK5, PDCD4, PDCD6IP, PDE4DIP, PDIA3, PDIA4, PDZK1, PGM2, PGR, PHB2, PHKA1, PHKB, PI4KA, PICK1, PIGR, PIK3AP1, PIK3C3, PIK3CA, PIK3R4, PIP4K2C, PITPNA, PKHD1L1, PKN1, PKP1, PLAA, PLCB3, PLCD1, PLD1, PLEC, PLS3, PLXNB2, PNP, POC5, POR, PPA1, PPIA, PPL, PPP1R12A, PPP1R21, PPP1R9B, PPP2CA, PPP2R5D, PPP4R1, PPP6R3, PRDX4, PREB, PREP, PRKAB1, PRKACB, PRKACG, PRKAG1, PRKAR2A, PRKCD, PRKCI, PRKD1, PRKD2, PRKD3, PRMT5, PRRC1, PSAT1, PSMA1, PSMB1, PSMB5, PSMB6, PSMB7, PSMC2, PSMC4, PSMC5, PSMD1, PSMD11, PSMD12, PSMD13, PSMD2, PSMD4, PSMD6, PSMD8, PSME1, PSME2, PSME4, PTEN, PTK2B, PTK7, PTPA, PTPN11, PTPN13, PTPN6, PTPRS, PWP1, PXK, PYCR3, PYGL, RAB11B, RAB13, RAB18, RAB1B, RAB21, RAB22A, RAB23, RAB27B, RAB2A, RAB2B, RAB34, RAB3GAP1, RAB5A, RAB8A, RABEP1, RABGAP1, RAD50, RAI14, RALGAPB, RANBP10, RANBP9, RAP1GAP, RAP2C, RASA3, RBM47, RDX, RELA, RIBC2, RICTOR, RIPOR2, RIT1, RMND5A, RNF213, RNF31, RNPEP, RO60, ROCK1, ROCK2, ROGDI, RPAP3, RPL13A, RPL14, RPL18, RPL18A, RPL21, RPL27A, RPL28, RPL3, RPL36, RPL6, RPL7, RPL9, RPS27A, RPS3A, RPS5, RPS6KA1, RPS6KA3, RPTOR, RRAS, RSPH3, RSU1, RTCA, RTCB, RUFY1, RUFY3, RUVBL1, RUVBL2, S100A10, S100A9, SAR1A, SBDS, SBF1, SBF2, SBSN, SCAMP2, SCAMP3, SCFD1, SCIN, SDCBP, SEC23IP, SEC24B, SEC24C, SEC24D, SEC31A, SEC63, SEH1L, SEL1L, SEPTIN11, SEPTIN5, SEPTIN6, SEPTIN7, SEPTIN8, SEPTIN9, SERBP1, SERINC1, SERPINH1, SH3BGRL2, SH3BP4, SH3KBP1, SH3PXD2B, SHANK2, SIGMAR1, SKIC2, SKIC3, SKIC8, SLC15A2, SLC30A5, SLC30A6, SLC44A1, SLC5A1, SLC6A8, SLC8A2, SMAD4, SMC1A, SMC2, SMC3, SMC4, SMG1, SMYD2, SND1, SNX1, SNX5, SNX6, SNX9, SORT1, SPAG1, SPATS2L, SPCS3, SPEF1, SPRR1B, SPRYD7, SPTAN1, SPTBN1, SRC, SRGAP2, SRP72, SRPK1, SSR4, ST13, STAT1, STAT3, STK10, STK16, STK36, STK39, STOM, STOML3, STRADA, STRIP1, STT3B, STUB1, STX2, STXBP1, STXBP2, STXBP3, STXBP5, SULT1A2, SYNE1, SYNE2, TACC2, TAOK1, TAOK3, TARBP1, TBC1D1, TBC1D10A, TBC1D23, TBC1D4, TBC1D5, TBC1D8B, TBCD, TBCK, TBK1, TBL1XR1, TCP1, TECR, TEKT1, TEKT4, TENM4, TES, TFCP2, TFG, TGFBRAP1, TGM2, TGM3, THBS3, THSD4, TJP2, TKT, TLN1, TLN2, TM9SF1, TM9SF2, TM9SF3, TM9SF4, TMED1, TMED10, TMED3, TMED5, TMED9, TMEM43, TMEM87A, TNPO1, TNPO3, TOM1, TOMM40, TOMM70, TPI1, TPP2, TPPP3, TRAF2, TRAF6, TRAPPC1, TRAPPC11, TRAPPC4, TRAPPC8, TRIM25, TRIM29, TRIO, TRIOBP, TRIP11, TRIP12, TSC1, TSC2, TSG101, TSLIG3A, TSN, TSPAN6, TTC21A, TTC21B, TTC5, TTC7B, TTC8, TTLL12, TUBB, TUBG1, TUBGCP3, TUFM, TWF1, TWF2, TXLNA, TXNDC5, UAP1, UBA1, UBA6, UBE2Z, UBE3B, UBE3C, UBLCP1, UBR1, UBR4, UCHL5, UFL1, UFSP2, UGDH, UGT2B15, UMPS, UNC13D, UPF1, UPF2, UPRT, UQCRC1, USP15, USP19, USP24, USP47, USP9X, UTRN, VAMP3, VAMP4, VARS1, VAT1, VAV1, VCAN, VCL, VCP, VCPIP1, VDAC1, VDAC2, VDAC3, VNN2, VPS13C, VPS16, VPS26C, VPS29, VPS33B, VPS35L, VPS36, VPS39, VPS41, VPS4A, VPS4B, VPS52, WARS1, WASHC4, WASHC5, WDR1, WDR11, WDR20, WDR35, WDR7, WDR91, XPNPEP1, XPO1, XPO5, XPO7, XPR1, XRCC5, YBX1, YIF1A, YTHDC2, YWHAB, YWHAQ, YWHAZ, ZFYVE16, ZMPSTE24, ZMYND10, ZNFX1, ZSWIM8, ZW10, ZZEF1

Column: 41598_2022_7929_MOESM5_ESM.xlsx-Pre_vs_Post_Amp_Ipsi-Unnamed_2
Caption: fold-change ratio ≥ 2 evidenced highest numbers of DAPs when comparing ampulla and isthmus (236–35**4**)  Supplementary Data S4
Genes (58): AGR3, AHNAK2, ALDH2, APBB1, ARFGAP1, CAMKK1, CFDP1, CGREF1, CIBAR2, CNPY2, COL12A1, COMMD4, COMMD7, CRELD2, DCAF8, DDT, DDX5, DLGAP4, EMILIN1, FCHSD2, FLYWCH2, GGA3, GSDME, HDAC4, HEATR6, HMGCS1, IFT122, IFT27, IFT43, IFT70A, IFT88, MAPK14, MYO18A, NAGA, NECTIN2, NGLY1, PIN4, PLA2G4D, PODN, PTPRJ, RANBP3, RSPH1, SEPTIN5, STEAP4, TAF7, TAX1BP1, TBC1D15, TBC1D24, TGFBI, TIMP2, UEVLD, UGGT1, ULK4, VCAN, VIM, VPS28, VPS50, WASHC5

Column: 41598_2022_7929_MOESM5_ESM.xlsx-Pre_vs_Post_Isth_Ipsi-Unnamed_2
Caption: fold-change ratio ≥ 2 evidenced highest numbers of DAPs when comparing ampulla and isthmus (236–35**4**)  Supplementary Data S4
Genes (53): AFTPH, AGT, BBS2, BDH2, CGREF1, COMMD7, CTPS1, DHPS, DUSP19, EFTUD2, EIF4G2, GGA3, HEBP2, HMGCS1, HMGN5, HRG, IFT22, IFT43, LMAN1, MAP1B, MAP2, MAPRE2, MTMR3, NCDN, NME5, NT5C, OCLN, OSBPL3, OXR1, PKIB, POGLUT1, PRDX3, RAD50, RASA1, RPL21, SEPTIN5, SH3GLB1, SNX18, SUPT5H, SYNRG, TAX1BP1, TBC1D8B, THUMPD3, TMED8, TSN, TSR1, TULP3, UNC119B, VAMP8, VPS26C, WDR45B, WDR47, ZFYVE9

Column: 41598_2022_7929_MOESM3_ESM.xlsx-Amp_vs_Isth_Pre_Ipsi-Unnamed_2
Caption: and stages are shown in Figs. 4, 5 and 6 respectively (see Supplementary Datas **S2**)  Supplementary Data S2
Genes (229): ACE, ACIN1, ACO2, AGFG1, AGR2, AKR1B1, ALDH1A3, ALDH2, AMPH, ANO6, ANP32B, ANPEP, ARHGEF18, ATP2B2, B4GALT4, BAIAP2, BASP1, BCAM, BTD, BZW2, CAB39L, CALR, CALU, CAPN5, CARM1, CARMIL1, CD109, CDH1, CFD, CFH, CHID1, CIAPIN1, CLIC5, CNPY2, CPSF6, CPSF7, CRABP1, CRELD2, CROCC, CROT, CSTB, CTSS, CUL4B, CUL5, DAB2IP, DGKB, DNAH1, DNAH12, DNAJB11, DNAJB9, DNAJC3, DRG2, DSC3, DSP, DUSP19, DUSP3, EFTUD2, EHD4, EIF4G2, EMD, ENPP1, EPS8L2, ERO1A, ERP29, FAM169A, FBXO2, FCSK, FKBP15, FKBP2, FKBP9, FLYWCH2, FTH1, FTL, GAB1, GANAB, GCA, GLIPR2, GNA11, GNAQ, GNAS, GNB1, GNG12, GOLM1, GPC1, GPD1L, HDGFL2, HID1, HNRNPM, HNRNPU, HSP90B1, HSPA5, HSPD1, HYOU1, IDH2, IGFBP5, ILF3, JUP, KIF21A, KLC3, KPNA3, KRT18, KRT19, KRT5, KRT7, KRT8, KRT9, KTN1, L3HYPDH, LGALS7, LPIN3, LPL, LTBP1, MANF, MAP1B, MAP3K2, MDH2, MESD, MME, MMS19, MPPED2, MTURN, MYDGF, MYO18A, MYO1B, MYO1C, MYO1D, NASP, NCDN, NFYC, NME5, NPL, NPM1, NT5E, NTS, NUCB1, NUDT1, NUP88, OSBPL3, OXR1, P4HB, PCDH1, PDIA3, PDIA4, PDIA5, PDIA6, PDZK1, PIH1D1, PLAT, PLEC, PMVK, POGLUT1, PPIP5K1, PPIP5K2, PPL, PPM1G, PPP1R3D, PPP3R1, PPP6R2, PRDX3, PRDX4, PRELP, PRKCI, PRKCSH, PROM2, PRXL2A, PSME3, PTGDS, QPRT, RAP1A, RARRES1, RCC2, RCN1, RCN2, RGN, RHOG, RPIA, RPL28, RRBP1, RRM2B, RWDD1, S100A10, S100G, SART3, SDF2L1, SEC22B, SELENOF, SERPINB13, SLC12A2, SLC34A2, SNAP23, SNU13, SNW1, SPARCL1, SPTBN2, SRGAP1, SRGAP2, SRGAP3, SRSF1, SRSF6, SSNA1, STOM, STRN, STX2, SULF2, SUMF2, SYNE2, TAGLN, TBCD, TEP1, TGFBI, TGM2, THADA, TMBIM1, TP53BP1, TRIM28, TXNDC12, TXNDC5, UBA2, UBAP2, UBE2D3, UBE2O, UBE2R2, UGGT1, UPK3BL1, UTRN, WBP2, XRCC4, XRCC5, ZNF474

Column: 41598_2022_7929_MOESM3_ESM.xlsx-Amp_vs_Isth_Post_Ipsi-Unnamed_2
Caption: and stages are shown in Figs. 4, 5 and 6 respectively (see Supplementary Datas **S2**)  Supplementary Data S2
Genes (341): ACE, ACO2, AEBP1, AFDN, AGL, AGR2, AHNAK, AKAP12, AKR1B1, ALDH1A3, ALDH2, ALDH3B1, ALPL, ANKRD44, ANPEP, ANXA3, ANXA6, APBB1, ARFGAP1, ARFIP2, ARHGAP18, ARHGEF18, ARL6, ATG5, ATG7, ATP2B2, ATP6AP1, AVEN, AZGP1, B4GALT4, BAIAP2, BBS2, BBS7, BTD, BZW2, CAPN5, CBX3, CCDC6, CD109, CDK6, CDKN2C, CEMIP, CFD, CFDP1, CFH, CHI3L1, CHMP7, CIBAR2, CKB, CLIC5, CLIP1, CLXN, CNPY3, CNRIP1, CNTN1, COL12A1, COMMD4, COMMD7, COPS7A, CORO1B, COTL1, CPSF6, CPSF7, CRB2, CSPG4, CST3, CST6, CSTB, CTSD, CYFIP2, DAPK2, DCAF11, DEK, DERA, DGKB, DIAPH2, DIS3L2, DNAH12, DRG2, DSC3, DSG2, DSP, DTNBP1, EFEMP1, EHD3, EHD4, EMD, ENO4, ENPP1, ENPP2, ERAP1, ERO1A, EWSR1, FABP4, FABP5, FAF1, FAH, FAM169A, FAM50A, FBXO2, FBXO7, FCGBP, FCHSD2, FCSK, FES, FKBP15, FKBP5, FOCAD, FTH1, FTL, FUS, GAMT, GCA, GCLM, GDA, GEMIN5, GGT1, GMPS, GNA11, GNA13, GNAQ, GNAS, GNB1, GNG12, GNG2, GNL1, GOLM1, GPALPP1, GPD1L, GSDME, GSTA1, H1-10, HAT1, HCLS1, HDGF, HEATR6, HECTD1, HEXIM1, HIP1R, HMGN5, HNRNPU, HSP90B1, HSPA5, HSPD1, HSPG2, HTRA1, HTT, IDH2, IFT56, IGFBP5, ILF2, ILF3, INPP1, IPO4, IPO7, JPT1, KCMF1, KCTD12, KHDRBS1, KHSRP, KIF21A, KLC3, KPNA3, KRT18, KRT19, KRT7, KRT8, KTI12, KTN1, LAD1, LBH, LCAT, LMAN1, LPL, LRP2, LTBP1, MADD, MAP2, MAPDA, MDH2, MESD, MME, MPPED2, MSH2, MSLN, MTOR, MVD, MYDGF, MYH11, MYLK, MYLK3, MYO1B, MYO1D, NADSYN1, NAGA, NASP, NDRG1, NECAP1, NFYC, NID1, NPL, NRCAM, NSUN2, NT5C, NT5E, NUCLEOLIN, NUDT16, NUMA1, OGT, OSBPL9, OSMR, OTULIN, OVGP1, P2RX2, P4HA1, PAK4, PAOX, PCDH1, PDCD6, PDIA3, PDPK1, PDXK, PDZK1, PFKM, PGR, PHKB, PIK3C3, PKHD1L1, PLAT, PLEC, PLTP, PMVK, PODN, PPCDC, PPIP5K1, PPL, PPP1R16A, PPP1R3D, PPP2R5A, PPP6R1, PRELP, PRKAG1, PRMT3, PRPS1, PRUNE1, PRXL2A, PSIP1, PSME3, PSPC1, PSPH, PTGDS, PUF60, PVALB, RAB21, RABGEF1, RANBP2, RARRES1, RASA1, RASA2, RBBP9, RCC1, RCN3, REPS2, RGN, RHOB, RIC8A, RNASE4, RPL18A, RRBP1, RTN1, S100A1, S100A14, S100A4, SAFB, SAFB2, SARNP, SART3, SCIN, SCYL1, SDF2L1, SDF4, SERPINA6, SERPINB13, SERPING1, SIK2, SIRT2, SLC12A2, SLC29A1, SLC31A1, SNW1, SPTBN2, SRGAP3, SRP54, SRRT, SRSF2, SSH3, STX2, STX3, SULF2, SUPT5H, TAGLN, TARS3, TBC1D1, TBCD, TCN2, TGFBI, TIAL1, TIMP2, TLN2, TMED8, TP53BP1, TPM2, TRIM28, TSC2, TST, TTC8, TTC9, TXNDC12, U2AF2, UACA, UBA2, UBE2G1, UBE4B, UBR1, UGGT1, UPK3BL1, URI1, USP24, USP7, UTRN, UTS2B, VCAN, VIM, VPS53, VWA7, WBP2, WDR47, XRCC5, YES1, ZNF474, ZNF638
